Paper: PMC7123212
Gene lists read by software from the paper's tables and supplementary files (Rummagene). Names were converted to human gene symbols, whatever the organism studied; row order is not kept.

Column: 978-3-319-73506-1_Chapter_3.nxml--Pattern_recognition_receptor
Caption: recognition occurs through their ability to recognize carbohydrates on viruses, bacteria, and fungi (Table **3.1**)  Pattern recognition receptors and their ligands in humansToll-like receptors (TLRs)TLR1TLR2TLR3TLR4TLR5TLR6TLR7TLR8TLR9TLR10NOD-like receptors (NLRs)NOD1NOD2C-type lectins (CLRs)Dectin-1Dectin-2MINCLERetinoic acid-inducible gene (RIG)-I-like receptors (RLRs)RIG-IMDA5LGP2DDX3
Genes (17): NOD1, DDX3X, RIGI, TLR10, TLR9, IFIH1, TLR1, CLEC4E, DHX58, TLR3, TLR8, TLR6, TLR4, NOD2, TLR5, TLR2, TLR7
